Paper: PMC12714140
Source: Rummagene, which extracts columns of genes from supplementary tables. Genes are given as human symbols even where the study used another organism, and not in the table's order.

Column: mmc2.csv--gene
Genes (463): DNMT3B, SLC19A1, PRKDC, ODAD4, PPOX, ENPP1, GPIHBP1, IFITM5, CYP21A2, CYP11A1, DOCK2, TCF3, SRP54, DRC4, ALAS2, TCIRG1, ABCD1, IL10RB, TPP1, IL7R, DHFR, GFPT1, LRP5, BCKDHB, F10, UGT1A1, HADHA, RAPSN, LIG1, LHX3, CTNS, MAGED2, CYBA, OTOF, PTPRC, RASGRP1, MCIDAS, CFD, ITK, SLC30A10, CAV1, UNC13D, LMBRD1, SLC26A3, AP3B1, F13A1, AAAS, SLC5A1, OAS1, HOGA1, FGG, LMF1, TG, IKBKB, TF, RSPH3, IRF8, HYDIN, ARSA, CFI, CYP2R1, SPAG1, SLC39A4, CPT1A, RPL5, CD247, SMN1, ABCC8, NBN, DNAH9, CYP11B2, XIAP, PMM2, DRC1, KLHL3, EDA, ABCC6, BTD, TTPA, F5, DRC2, RAG2, APRT, THRB, FGF23, CYBB, RPS17, ITGA2B, COQ6, INS, RSPH1, COL13A1, MC2R, ETFB, G6PC1, ITGB3, MMAB, TNFRSF11A, GALNT3, SH2D1A, PAX8, MRAP, XPC, BSCL2, IL2RB, GH1, CD40, RPS19, FAH, ALG2, CFB, RPL11, APOA5, CUBN, DOK7, EFL1, TPK1, GAA, SAMD9, ASS1, SLC37A4, GLIS3, IDUA, ZBTB24, QDPR, DNAH11, SLC25A1, F2, IL2RG, REST, ACADVL, DPAGT1, F9, LIG4, SYT2, CCDC39, TBX19, SCNN1G, ODAD3, ETFDH, AVPR2, FOXE1, ADA2, IRS4, DNAAF1, HADH, CORO1A, AMACR, HSD3B2, HELLS, CD3E, PGM1, IDS, IL10, ACAT1, MTR, SERPING1, HMGCS2, RFXANK, ADA, GCM2, TSHB, SLC12A1, DNAAF2, CHRND, KCNJ11, CFTR, RPL31, PNPO, SLC19A2, IL10RA, OTC, DNAAF3, CD79B, NNT, LYST, OXCT1, CA2, TRPM6, SI, PREPL, CHRNA1, DNAI1, FBP1, MTHFD1, CUL3, HADHB, C8A, MCEE, MPI, FOXP3, RB1, CFAP298, SLC7A7, SLC2A1, NR0B1, CPS1, C9, DNAAF11, HK1, ATP6V1B1, ACADM, IYD, GP9, STXBP2, RNPC3, SLC26A7, WAS, WT1, ARG1, CAD, DNAI2, POLE, AGRN, COL4A3, SCNN1A, PAX1, COLQ, DGAT1, ASL, MAGT1, IGF1, SBDS, HMGCL, FECH, ETFA, ERCC3, ARSB, UROD, PHEX, IGSF1, DNAJC21, PIK3R1, TAT, DUOX2, HLCS, TCN2, GAMT, CDCA7, FOXN1, DNAAF19, COL4A5, RPS10, CASR, CYBC1, APOB, CYP17A1, LAT, AGXT, CFP, NEUROD1, DNAAF4, FAM111A, ALDOB, TRIM28, BAAT, FOXJ1, C8B, GHR, NAGS, AK2, NEUROG3, ALPL, MCM4, CEBPE, SMARCD2, RAB27A, BLNK, APOC2, SLC52A2, DUOXA2, HESX1, CAVIN1, STK4, LEPR, JAK3, C6, KCNJ1, BCKDHA, BCKDK, MTHFR, EIF2AK3, PKLR, ODAD2, GHRHR, MUSK, DDB2, MTTP, EPCAM, F13B, TTC7A, SLC4A1, SAR1B, FERMT3, ZMYND10, COL4A4, NR3C2, CD70, TH, POLH, SLC19A3, PLS3, SLC22A5, C5, FCHO1, COL1A2, RPS24, SLC18A3, SLC9A3, CFH, COQ2, STX11, TSHR, STAT1, IRAK4, F7, FGA, BTK, ARPC1B, F8, POR, AIRE, DMP1, PAH, CD40LG, NCF1, SLC5A5, RPE65, CHRNB1, GP1BA, GALNS, SLC25A20, RSPH9, CYP11B1, ALDH7A1, ALG14, RPS7, MTRR, SLC52A3, MMUT, IL2RA, MYD88, IVD, AGL, LPL, HSD3B7, SPINT2, RAG1, GALT, IKBKG, SLC25A15, MMADHC, IFNGR1, PTS, AMN, LCK, CHRNE, AQP2, SLC39A7, PCCB, RPL15, ATP6V0A4, ITGB2, SKIC3, CD3G, CLCN7, SLC5A7, SCN4A, SLC34A3, NCF4, CD79A, VAMP1, UROS, MMAA, AVP, POMC, CTPS1, CHAT, AGPAT2, PCCA, TRHR, C3, CBS, XPA, SP110, ODAD1, DNAAF5, PRF1, CYP7B1, RAC2, AKR1D1, NFKBIA, NCF2, RFX5, FGB, PLPBP, THRA, PCSK9, GP1BB, CIITA, WNK1, CDKN1C, C2, TBL1X, GRHPR, NLRP3, ADAMTS13, ERCC2, PTF1A, COQ4, GCDH, GPR101, EDAR, CCNO, NHEJ1, CYP27B1, COQ8B, EDARADD, SGPL1, COL1A1, GALK1, POU1F1, LDLR, AP3D1, CPT2, MMACHC, GCK, ERCC4, HSD11B2, STAR, DOCK8, GATM, C7, SNX10, CD3D, RSPH4A, CFAP300, SLC46A1, SKIC2, IGLL1, HBB, LDLRAP1, RFXAP, CCDC40, SCNN1B, VDR, RPL35A, GLUD1, ERCC5, LEP, TPO, PROP1, PSTPIP1, DNAH5, DDC, ZAP70, DBT, DCLRE1C, PNP, IFNGR2, FOLR1, RPS26, CYP27A1

Column: mmc2.csv--ensembl_id
Genes (464): DRC4, OTOF, GCK, ABCC8, ODAD2, NCF4, PPOX, SLC7A7, HMGCL, GAMT, SLC39A7, EPCAM, CYP17A1, POLH, FOXP3, COQ4, FAH, IGF1, TNFRSF11A, MCIDAS, ARPC1B, DNAI2, IFNGR1, MRAP, LMF1, BCKDK, ODAD3, BTK, NAGS, DNAI1, SKIC3, DOCK8, ERCC4, FECH, C5, F13A1, DRC2, ATP6V0A4, GFPT1, HBB, CYP7B1, GRHPR, IL10, NCF2, BCKDHA, COL13A1, CFAP298, ITGB2, ALAS2, SPINT2, TRHR, TPK1, GLIS3, WT1, PSTPIP1, IL2RG, PKLR, ENPP1, GLUD1, SLC19A3, IKBKB, NFKBIA, DNMT3B, RB1, IRF8, LPL, ARSA, PNP, SLC19A2, TPP1, CBS, ARG1, NBN, CHRNA1, UGT1A1, IKBKG, ETFDH, OXCT1, MMAB, ASL, STAT1, DNAAF4, ODAD4, IGLL1, F9, HSD3B7, KLHL3, IVD, C3, RSPH3, CUL3, PRF1, LEPR, G6PC1, DOCK2, ZAP70, IDUA, CD247, CPT1A, MTR, OTC, FGG, TBX19, AGRN, GHR, PCCA, MTRR, PIK3R1, DDB2, CTPS1, COQ8B, CPS1, DNAAF3, TSHB, CHRND, SLC22A5, DNAAF2, STXBP2, F10, DBT, COQ6, SLC9A3, DNAAF5, KCNJ1, RPL11, CFD, TF, RAPSN, FERMT3, CFTR, IDS, CIITA, GATM, STX11, MAGT1, RAC2, ERCC2, SLC25A1, ACAT1, CLCN7, COLQ, F8, FAM111A, CPT2, NR3C2, PCCB, PTPRC, VAMP1, MMUT, CFI, TRIM28, RPS7, DNAAF1, TRPM6, COL1A2, EDAR, F7, RSPH4A, COQ2, BTD, TCN2, AGXT, SLC25A15, CCDC40, BSCL2, TG, CEBPE, MCEE, GP9, SLC18A3, SP110, PTS, ABCD1, MUSK, CUBN, LEP, UNC13D, APOB, RPS19, AVPR2, SLC52A2, TSHR, DMP1, FGF23, AGPAT2, PTF1A, NLRP3, RNPC3, ALG14, RPL35A, HADH, CAD, TH, EDA, DOK7, IFITM5, HSD3B2, GAA, SGPL1, RAB27A, TAFAZZIN, C8A, DGAT1, C2, F2, HOGA1, DRC1, SRP54, CHRNE, HLCS, SH2D1A, AKR1D1, LHX3, NHEJ1, C6, ITGA2B, RPS24, RPS26, AP3D1, SLC39A4, PREPL, GALT, WNK1, MTHFD1, HELLS, UROD, CD40, DPAGT1, SLC26A7, COL4A4, ALDOB, LCK, LMBRD1, TCF3, DCLRE1C, ERCC5, SLC2A1, CYP2R1, SYT2, MTHFR, SLC34A3, CFH, GCDH, CAV1, AMACR, FOXJ1, GH1, CYP27B1, RAG2, CD3G, JAK3, ITGB3, RPS10, THRB, RFXANK, REST, STAR, DNAH11, CCNO, CHAT, CBLIF, CORO1A, NR0B1, IL2RA, CYP21A2, IL2RB, CD3D, NEUROD1, AGL, TAT, DNAAF19, INS, RFX5, DNAAF11, AIRE, SLC37A4, GHRHR, ALDH7A1, IRAK4, PAH, DNAH5, ERCC3, RPL5, FOXE1, HYDIN, SLC46A1, SLC25A20, HADHB, SLC5A5, ETFB, ATP6V1B1, RPL31, MMACHC, CFB, COL4A5, AK2, CYP27A1, CD79A, ZMYND10, XPC, OAS1, APRT, CD3E, LDLRAP1, UROS, RASGRP1, PLPBP, ODAD1, PGM1, CA2, POR, IYD, PROP1, AAAS, MYD88, RSPH1, GALK1, IRS4, CD40LG, RAG1, ABCC6, ACADM, CYBC1, GPR101, EDARADD, CFP, MPI, AVP, BCKDHB, HESX1, MTTP, SERPING1, CYP11A1, PLS3, FOLR1, RPS17, APOC2, RPE65, AMN, TTPA, NNT, C7, ADAMTS13, SLC4A1, SLC52A3, CAVIN1, AQP2, MAGED2, COL4A3, HADHA, HMGCS2, ALG2, VDR, SMN1, FGA, SCNN1B, GP1BB, CYBA, WAS, RSPH9, IGSF1, ARSB, TTC7A, RPL15, IFNGR2, CD70, SLC12A1, EFL1, RFXAP, EIF2AK3, NCF1, F5, POU1F1, LAT, SBDS, BAAT, SLC30A10, TPO, NEUROG3, POMC, C8B, SKIC2, C9, PNPO, CYP11B2, CDKN1C, POLE, XIAP, PCSK9, SAR1B, CDCA7, SI, AP3B1, CHRNB1, GCM2, CTNS, SCNN1G, BLNK, ADA2, TCIRG1, TBL1X, DNAH9, IL7R, GPIHBP1, F13B, APOA5, CFAP300, DUOXA2, KCNJ11, CD79B, SLC26A3, SLC5A1, HSD11B2, CYBB, DHFR, SPAG1, SLC19A1, PRKDC, DDC, MMADHC, GALNT3, CASR, SAMD9, QDPR, CYP11B1, SLC5A7, FOXN1, STK4, SCN4A, ETFA, PMM2, XPA, ADA, FGB, FBP1, PHEX, SCNN1A, HK1, LDLR, ASS1, MC2R, ZBTB24, LIG1, SMARCD2, THRA, MCM4, IL10RB, LYST, ACADVL, ALPL, GALNS, PAX8, FCHO1, MMAA, LRP5, IL10RA, SNX10, ITK, COL1A1, PAX1, LIG4, DNAJC21, GP1BA, DUOX2

Column: mmc3.csv--hgnc_symbol; mmc3.csv--ensembl_gene_id
Genes (465): RPS17, HYDIN, MTR, TAT, UROS, SLC30A10, GP9, NEUROD1, IGLL1, HSD3B7, PTS, TAFAZZIN, RPL15, DNAAF11, CD3D, DOK7, ITGB3, PMM2, DDB2, DBT, IL10RB, SLC52A2, FAM111A, CAD, ODAD2, DNAH9, LPL, CBS, PROP1, MAGT1, TBX19, HSD3B2, ALDOB, RPL31, EFL1, ALAS2, CD40, ZBTB24, MMAB, C6, TSHR, F5, NR3C2, EIF2AK3, GCM2, IGF1, CD3G, CHRNA1, DPAGT1, IDS, CYP2R1, NHEJ1, CYBB, AKR1D1, ETFB, RPS10, ERCC4, IFITM5, CFAP298, SLC25A15, RPL5, F10, UGT1A1, IL2RG, TCF3, LMBRD1, SPAG1, CFI, DNAH5, CUBN, CD79A, AQP2, IRS4, TPP1, TBL1X, SLC19A1, XPC, COQ8B, CEBPE, ERCC5, TTPA, DNAAF1, ARSA, APOB, NBN, PAX8, TPK1, FERMT3, DRC4, CIITA, RPS26, IYD, ASL, SBDS, TPO, NFKBIA, STAT1, GALNT3, SLC9A3, C3, GATM, SLC12A1, HELLS, PCSK9, RB1, BTD, PIK3R1, ZAP70, DNAAF2, BCKDHB, DNAI2, DNAAF4, RPL11, SLC34A3, CYP11B1, IGSF1, RSPH9, PRF1, INS, GALNS, ODAD1, XIAP, COL4A5, ACADM, DUOXA2, MTRR, TRPM6, BTK, DNAJC21, GLUD1, SMARCD2, PRKDC, POLH, TG, TCN2, SLC46A1, SLC22A5, CHRND, PSTPIP1, F13A1, DDC, CD79B, SERPING1, ATP6V1B1, HOGA1, GP1BB, AP3B1, FAH, TTC7A, C7, CFH, UROD, FCHO1, CYP27A1, LIG1, GLIS3, MMACHC, SRP54, GALT, COL13A1, BSCL2, COQ6, BLNK, ENPP1, NAGS, MCM4, LDLR, ODAD4, PNPO, LEP, POR, CPT1A, LYST, F8, DNAAF19, MCEE, GCK, GPR101, OTC, IVD, MYD88, IRAK4, EDA, AGXT, NEUROG3, MTHFD1, GHRHR, RSPH3, RPS24, CD3E, SLC5A1, FOXJ1, IFNGR1, SKIC3, CBLIF, FGA, AP3D1, GAMT, OAS1, HESX1, MCIDAS, DUOX2, CCDC40, SCNN1G, FOXP3, DOCK2, TCIRG1, RSPH1, RPS7, RAB27A, THRB, DHFR, SKIC2, CHAT, BAAT, SLC5A7, REST, AVP, POMC, ALG14, SYT2, RPL35A, POLE, PTPRC, EDARADD, MUSK, COQ2, ZMYND10, MMADHC, RAPSN, SCNN1A, ADA2, SAMD9, CHRNE, MMAA, CYP11B2, CYP21A2, POU1F1, XPA, ACAT1, NLRP3, SLC2A1, APRT, IL2RA, WNK1, DRC2, PGM1, IRF8, KCNJ1, PPOX, ODAD3, FGB, BCKDHA, LHX3, CUL3, RFXAP, SLC26A3, AK2, LAT, RPE65, LDLRAP1, CPS1, IL10RA, RAC2, IL10, SP110, SLC7A7, SLC39A4, ALG2, HADHB, NR0B1, CYBA, SAR1B, CASR, RAG1, ALPL, SLC18A3, F2, PKLR, DCLRE1C, BCKDK, AGL, CFAP300, RAG2, APOA5, DNAI1, SLC5A5, AVPR2, RSPH4A, HLCS, COLQ, CORO1A, CAVIN1, IDUA, CA2, CCDC39, DNMT3B, GP1BA, C8B, ITGB2, CHRNB1, NNT, C5, FOXN1, CCNO, OXCT1, GRHPR, AGPAT2, CAV1, PHEX, RFX5, ERCC2, FGG, AMN, SH2D1A, CTNS, MTTP, ATP6V0A4, SLC4A1, DGAT1, AGRN, PCCB, ABCC6, IFNGR2, THRA, SGPL1, CYP17A1, C2, CFTR, CD70, SLC37A4, KLHL3, MMUT, TRIM28, MAGED2, RFXANK, CFD, PAH, KCNJ11, CYP7B1, WAS, IKBKG, ETFA, CLCN7, VDR, DMP1, ABCD1, ETFDH, COL1A1, STAR, MRAP, TRHR, IL7R, ITGA2B, HBB, UNC13D, HSD11B2, CFP, GCDH, CD247, TH, JAK3, ALDH7A1, ACADVL, FGF23, PAX1, CD40LG, PNP, PTF1A, SLC25A20, F9, DNAAF3, EDAR, COL4A3, PLPBP, FBP1, QDPR, CDCA7, GAA, CYBC1, TNFRSF11A, LIG4, SCN4A, IL2RB, PLS3, ADA, NCF1, STX11, LRP5, HMGCL, SLC39A7, C9, EPCAM, RPS19, MC2R, MTHFR, SLC26A7, SLC19A3, SI, SMN1, NCF4, COQ4, DNAAF5, DRC1, CTPS1, COL4A4, AMACR, SLC19A2, CFB, CYP11A1, ITK, LCK, STXBP2, GFPT1, ABCC8, ARSB, TSHB, VAMP1, SLC52A3, F7, ADAMTS13, HMGCS2, IKBKB, APOC2, OTOF, SNX10, PCCA, SCNN1B, AIRE, NCF2, FOXE1, SPINT2, HADH, FECH, FOLR1, RNPC3, ASS1, ARG1, CPT2, C8A, PREPL, GHR, GH1, STK4, DOCK8, ARPC1B, HADHA, DNAH11, SLC25A1, CYP27B1, GALK1, RASGRP1, WT1, CDKN1C, COL1A2, LEPR, MPI, HK1, ERCC3, G6PC1, LMF1, TF, GPIHBP1, F13B, AAAS

Column: mmc4.csv--Gene
Genes (15): PMM2, RAC2, ALAS2, CUL3, KCNJ11, COL4A4, WNK1, HK1, NLRP3, COL4A5, SAMD9, CFTR, IFITM5, CDKN1C, COL4A3

Column: mmc6.xlsx-mmc6-Gene
Genes (64): RPE65, TG, LRP5, SLC2A1, GP1BA, GCK, CHRNE, PHEX, COL1A2, PCSK9, KCNT1, OTOF, ACADM, PKLR, SLC19A1, ACADVL, TCF3, POU1F1, DNAAF1, GAA, ALPL, PSTPIP1, PREPL, GATM, ZMYND10, TPP1, GCM2, HELLS, PAX8, F2, IDS, HSD3B7, SMARCD2, TBL1X, AGRN, DNAAF3, RB1, GRHPR, IDUA, ABCC8, MTTP, CDKN1C, C7, SLC37A4, CBS, BTD, OTC, CHRNA1, CLCN7, F8, ASS1, GALT, CYP11B1, LDLRAP1, TNFRSF1A, ATP6V1B1, CHRND, INS, IGLL1, AQP2, CFD, SMN1, COL1A1, CD79A

Column: mmc7.csv--gene
Genes (171): IDUA, GHR, GALNS, THRB, EDARADD, DNAH5, SLC25A1, AVPR2, UGT1A1, WT1, MMACHC, CPT2, GLIS3, SAMD9, NLRP3, KLHL3, AVP, G6PC1, CHRNB1, ODAD4, TRIM28, GCK, SYT2, F10, AIRE, DOK7, PAH, POMC, ERCC5, MTHFR, C7, IFNGR1, EDAR, RPS26, CHRNE, CTNS, SLC2A1, GP1BA, POLE, PLS3, CYP11A1, SLC22A5, F5, ALDOB, SLC5A7, CFD, CHRNA1, TG, COQ8B, EDA, ERCC3, RPL5, IGLL1, IL10RB, DNAAF3, RPL15, ALG14, COL4A3, IGSF1, FOLR1, IL2RG, C2, ADA, ASS1, COL4A4, SBDS, ABCC8, PTPRC, DBT, RPS24, C6, ADAMTS13, TBL1X, AGPAT2, RPS19, CLCN7, ODAD1, IRS4, SGPL1, PREPL, BTK, AQP2, UNC13D, NBN, PAX8, GH1, FGA, PCCB, MAGT1, HYDIN, TH, ALPL, AMACR, DNAH11, SERPING1, RPL11, HBB, JAK3, RPS7, SLC34A3, INS, FGF23, COL1A2, RSPH1, BTD, DNAH9, ARSB, GAA, NR3C2, MTR, F7, PGM1, CA2, SLC52A2, DPAGT1, ACADM, IDS, HOGA1, OTC, RPL35A, OTOF, FGG, TPO, XIAP, RB1, AGRN, CD3G, ATP6V1B1, XPC, CPS1, COL4A5, PKLR, IKBKB, FOXJ1, CUBN, SLC37A4, CFTR, SI, FAM111A, CHRND, HSD11B2, RAPSN, MMAB, C9, AGXT, ERCC2, SCN4A, ABCC6, DNAAF19, CYP27A1, NR0B1, BSCL2, CASR, PCCA, F9, PHEX, COL1A1, SLC4A1, DUOX2, POU1F1, TCF3, GFPT1, DOCK8, CFH, REST, SLC9A3, MUSK, ALDH7A1, OXCT1, F8, ABCD1
